Paper: PMC11001640
Gene lists read by software from the paper's tables and supplementary files (Rummagene). Names were converted to human gene symbols, whatever the organism studied; row order is not kept.

Column: mmc4.pdf-0-Unnamed_0
Genes (30): P2RY6, FUT4, FUT1, B4GALNT2, ITGB5, IFT70A, AADAC, PLD5, RIN2, MX1, CHST1, JADE3, B3GNT6, TMEM150A, LRRC15, STARD3, IFITM1, PPP2R2B, P2RY1, NPIPA7, SOX17, MKNK2, HEPH, TP53AIP1, SLC49A4, B3GAT1, SFN, RAD17, CTSL, ATP6V1C1

Column: mmc4.pdf-1-TSPAN10
Genes (13): SYBU, HTATIP2, OR6V1, TRIM48, WASHC1, LMNA, PRAMEF20, ORM2, TPPP2, GOLGA8M, FREM1, FAM177B, TM9SF2

Column: mmc4.pdf-8-Gene_Name
Genes (10): SLC49A4, JADE3, B4GALNT2, TMEM150A, P2RY1, ATP6V1C1, FUT4, B3GAT1, P2RY6, LRRC15

Column: mmc4.pdf-9-Gene
Genes (12): B4GALNT2, ACTB, P2RY6, LRRC15, ATP6V1C1, B3GAT1, JADE3, P2RY1, SLC49A4, FUT4, TMEM150A, IFITM3
